Source: Rummagene, which extracts columns of genes from supplementary tables. Genes are given as human symbols even where the study used another organism, and not in the table's order.

Genes (10): ATP5PF F10 F11 F12 F2 F3 F5 F7 F8 F9
Column: biomimetics-10-00839.nxml-Table_A4-ID; biomimetics-10-00839.nxml-Table_5-ID

Paper: PMC12730401
